Gene lists read by software from the paper's tables and supplementary files (Rummagene). Names were converted to human gene symbols, whatever the organism studied; row order is not kept.

Genes (9): CD38, FCGR1A, CD19, CD8A, IL3RA, CD34, PTPRC, CD4, CD7
Column: btaf082_supplementary_data.pdf-0-Marker

Genes (6): CD4, CD8A, CD34, IL3RA, CD19, CD7
Column: btaf082_supplementary_data.pdf-1-Marker

Genes (9): PAX8, DNA2, CD4, CD3D, HLA-DPB1, HLA-A, PTPRC, AIF1, KRT7
Column: btaf082_supplementary_data.pdf-118-Marker

Paper: PMC11932726
